Paper: PMC7521140
Gene lists read by software from the paper's tables and supplementary files (Rummagene). Names were converted to human gene symbols, whatever the organism studied; row order is not kept.

Column: v1.xml-Table_1-Gene
Genes (10): COL12A1 CREBBP DNMT3A FAT1 SRCAP STAG2 TET2 TP53 USP34 WT1
